Paper: PMC5889290
Source: Rummagene, which extracts columns of genes from supplementary tables. Genes are given as human symbols even where the study used another organism, and not in the table's order.

Column: koni-07-04-1412909-s001.xlsx-GSC-exo_vs_Fibro-exo_stat_sign-Gene_name
Caption: Copy_of_Supplementary_Table_2.xlsx
Genes (924): YKT6, JAGN1, RELL1, BST2, CCT7, RASA2, ITIH1, B4GALT1, THBS1, DBN1, ITGA6, BTN2A1, KRT1, KCNN4, PLPPR5, TUBB1, CAPN2, KAT2B, FAP, RAB34, DARS1, RPS9, PTMA, RPS14, SLC19A1, ADD1, CA12, ROR1, PDXK, TSPAN4, ENG, PRKAR1A, CDKN2A, TRIM32, ROBO1, LNPEP, RAB12, ANXA6, TOM1, ZYX, ENO3, ITGA7, CCDC47, THY1, CNN3, TDRD15, SERPINE1, ACOX2, EMILIN1, RPL34, KRIT1, LRP1, DTNA, KIF5B, DECR1, SLC7A3, IGSF1, ELOC, PRKDC, MINK1, ESD, AP2B1, LLGL1, CDK4, SERBP1, HSPA9, SEC14L2, PSMC1, STMN1, PFDN5, MGRN1, HLA-B, NRCAM, NAP1L4, PKD1, AHCYL1, SRSF2, SENP6, F3, SERPINB6, EIF1AX, RPS10, MTPN, GPX4, RPL3, H2BW1, AKR1C1, RPL18A, CAPNS1, ZDHHC5, GRB2, NSFL1C, CFAP100, DAPK3, TM4SF1, CD70, MPP1, F11R, MAP4K4, EHD2, SNX27, TCP1, GAP43, ACOT8, RPL10, CARNS1, EPHB3, RPL15, FMNL2, PROCR, EFNB2, EXT1, BGN, ABI1, EEF1B2, SPP2, PRSS23, CTSZ, AIFM1, LMOD3, CHMP4A, DYNC1H1, RPS7, CORO1A, EIF4H, CHMP1A, PIK3CB, HNRNPD, OLA1, MYCBP2, SLC4A1, EIF3CL, RHBDF2, STIP1, TGFBR1, GNA12, PCYT2, F10, SLC12A2, AOX1, SH3PXD2B, RPL8, YARS1, GCDH, GPR37, GLB1, HNRNPA1, OTC, PKLR, SLC38A1, TPP2, ST8SIA2, ITIH4, ITIH3, DZANK1, EXOC5, ACE, DAAM1, LAP3, MTAP, PDCD10, AKT1, GSTA1, PMPCA, NEDD4L, DNM2, ARPC1B, LGALS3, LASP1, CCT8, RAB18, ACOT7, PPP2R2A, VASN, KRT9, DPYSL2, ALDH1B1, PRPF8, SNRPD3, RXFP1, NAXE, NEDD8, KRT10, C1orf198, RPS3, RPSA, VPS4B, TF, SURF4, SEC23A, SCRIB, CCDC88C, ERBIN, PEX5, SERPINA10, CPNE2, ZNF239, MMP2, ATP1B1, HSPG2, TUBB2B, RPS20, NHSL2, DST, BLK, RPLP0, FGG, SLC7A1, PABPC1, STK10, SHTN1, CTHRC1, SLC26A3, ANK3, RPS19, GNAI3, DPP4, RAB5A, FSD1L, CALR, TXNRD1, MYL12A, TIMP3, SVEP1, LSR, RECK, SNX9, SUMO2, MAT1A, SRSF1, FAU, BZW1, ATP5PD, SYTL4, GK, PTPRA, CD248, CCT4, SLC4A7, CNTN1, PFDN4, RAB9A, TGFBI, REXO1, PNP, ALB, RPL35A, RPL35, ZNF888, COL1A1, KIAA0319L, SMS, UTRN, CEMIP2, CCNYL1, TMA7, FARP2, OMD, ALDH2, CCDC171, PDGFRA, CLEC11A, ACAA2, TLR5, TOM1L1, ARRDC1, IGLL5, MET, ALDH3A1, PPIE, PAFAH1B1, SWAP70, CRIP1, SFN, NT5E, TELO2, CLDND1, ARHGAP1, SHBG, PLGLB2, PRKACB, LUC7L2, CDH23, SCAPER, PDLIM3, ALDH9A1, RPL23A, IGFALS, LAMP1, NHERF1, RPS17, RANBP1, GART, RPL29, USP14, RPS15, SPP1, CSPG4, HECW2, GYPC, PGM2L1, SLC7A2, DSC2, SFT2D2, SLC38A5, ATXN2, BTBD17, LHFPL2, CAMK2D, ITIH2, NCKAP1, GUSB, RPS4X, COL12A1, GLRX3, CA9, NACA, GJA1, THBS4, C8B, LAMB4, LUM, JAG1, VANGL1, C6orf163, ECHS1, PITPNM3, PSMD9, TUBB2A, NCSTN, ABCA12, C3, TOM1L2, YES1, CCT6A, HMCN1, CSNK2B, MX1, CNP, VBP1, PMVK, DBNL, SMPD2, RUVBL1, VTI1B, COL1A2, RPS13, SRP14, RPS5, BCAP31, LRRC57, IGFBP5, BCCIP, CCT5, APRT, XRCC6, MAPDA, PCCA, ME1, CMPK1, GNG2, DPYS, MGAT2, RPS11, MTHFD1, MFGE8, ADAM17, TSPAN6, GLUL, PCNA, CACYBP, HSD17B10, S100A13, RUVBL2, RPL21, NUMB, CPN1, ATP6V1E1, RAB7A, ANXA3, AXL, IL18R1, SLC29A2, CYP2J2, SLC26A2, HNRNPH1, RPS12, MAP3K13, GPM6B, RAP2C, TBCA, SUSD2, DPP6, ISG15, ACADS, PRKAR2A, RIF1, KNG1, LPAR1, AHSG, RGN, ITCH, SH3BGRL, FGF2, KDM2B, SLC5A3, EVA1A, TMEM100, RPL6, ITGB8, VLDLR, ABCB6, RALGPS1, IDH1, ITPR1, ADGRL2, SERPINF1, F11, C4A, RIT1, ZBBX, MEP1A, SRSF3, F13A1, CAT, CYFIP1, CPM, FABP7, RDX, PAM, RPL32, SCARB1, STX7, PRDX2, RBP1, UBA6, TOLLIP, GATM, HAO1, GFPT2, PTPN13, TMEM179B, NQO1, FAH, EPHA3, RHEB, PCCB, CTPS1, COL15A1, PIAS4, CDH11, MAP1B, WNT5B, LAPTM4A, SSB, RPL11, DIP2B, COTL1, BAIAP2, RPL12, SLC44A1, NEDD4, TLN1, RAP1B, AKR7A2, GOT1, INS, GALNT15, BZW2, TNC, RPS15A, PACSIN2, RELN, HSPA1L, DYM, SLC16A3, EXD2, ABCB1, KRT2, CLMP, SLC6A8, NOA1, CYRIB, PCBP2, GNB2, LTF, CCT3, DAG1, GSTM3, RPL4, MASP1, SNRPE, APOM, STK24, SACS, MRC2, PPFIA3, IGFBP3, FASN, GSN, PPP1CB, CD44, RAB31, EPB41L5, SERINC3, TLN2, EPHB4, SERPINA3, PLIN3, FGA, RPUSD2, PZP, SH3GL1, PACSIN3, CLTB, RPL17, ADAMTS13, EPRS1, PCDHGB5, NSMCE2, SLC12A4, AGRN, HECTD1, UBA1, RPS8, PAICS, RDH13, APEH, AFM, TPM4, PDGFRB, RPL7, CASK, PSMC6, PSMD13, SLC1A3, TERT, SGCD, LAMA4, HBB, ATG4B, UBE2D3, POLK, APOA4, PLTP, TFRC, CCT2, MACF1, MYRFL, AFDN, SNRPD1, GNA13, CPB2, NAP1L1, HEG1, DNAJA1, SCRN1, SERPINA7, TMEM163, SLC44A2, COPA, NRAS, WARS1, STX3, CDH13, RPLP2, CBR1, RFTN1, TPPP3, MME, VTN, MDH1, LY75, SRGAP2, LAMTOR1, TYRO3, C9, SULT1E1, BRK1, ANPEP, TWF1, ECE1, UBTD1, PLSCR3, APCS, UBAC2, EPHB2, EXOC1, UROD, SLC43A3, RPL22, SNRPB, FTL, FBLN1, FTH1, FDPS, SCN1B, PLD3, BRCA2, SVIP, KCTD11, POSTN, EIF2S1, STK26, BHMT, ADK, VSNL1, CYSTM1, EDEM3, EWSR1, NHSL3, BASP1, C5, ATRN, INPP4B, FAM227A, ARID5B, COMP, CCNDBP1, FMOD, TST, CXADR, SACK1C, SFRP1, GAS6, ACYP1, SHANK1, CADM1, CAND1, PSME1, BUB3, PLEK, SMCO3, PLXNA1, CFB, UBE2L3, ARGLU1, PARP4, WNT5A, DDR1, LAMC1, DNMT1, RNF40, COL3A1, ALAD, CAPG, ADGRL3, GSTA5, M6PR, EEPD1, FGB, SPATA2L, SOD1, S100A4, ALDH8A1, CDC37, PXDN, CDC23, AKR1B15, GOSR1, DSP, DNAH8, CEP290, TAGLN, ILK, STAT1, ATP6AP2, ACTR1A, ADRA1B, RPS29, ALDH7A1, GPC4, ACOX1, CPS1, NNMT, TMEM47, CLDN11, ANKH, MOXD1, LMNA, EEF1D, EXOC4, BLVRA, C1QTNF3, MCPH1, OGN, ITGA4, RPS25, PROS1, ETFB, CDK5, PTTG1IP, HLA-E, FERMT3, GPX3, PI4KA, BDKRB2, NDFIP2, IGF1R, PRDM1, GGCT, DCTN2, SPRY2, STIM2, HGF, RAB40C, UACA, GNAO1, A1BG, HPD, AP5M1, JAK1, SNTB2, CLPP, TRPV3, PSMC4, RASA3, WASF2, TKT, COL6A2, MRAS, AKAP12, GRM2, SPN, SERPIND1, RAB6C, CMKLR1, HSPD1, TAOK1, PPP5C, SRY, AQP1, RACK1, SH3BGRL3, NAPG, PTX3, RGL1, RPS16, A2M, AFP, SKP1, SLC22A25, DLG1, APH1A, EPHX2, CPNE3, ZC3HAV1, RPL24, PLSCR1, COL6A3, SYT1, COL6A1, HIPK2, PA2G4, IQGAP1, USP5, RPL27, ITGA1, NCKAP5, ZNF101, CNNM3, CXCR4, F5, TSPAN3, RPL13, DCN, FYN, TBCB, STXBP1, PCOLCE, CKB, SLC22A23, STX10, PAPPA, CPA1, ITPA, EHBP1L1, NCOR1, RPL13A, IPO9, PAFAH1B3, ADAD1, APLP2, DBI, CAV1, TNIK, UBE2V1, RPL37A, POFUT2, TPM3, PPP1CA, TXNL1, EHD4, RAB32, PGLS, PTGFRN, CLDN12, LYPLA1, SCAMP4, KIF4A, STAM2, CSNK1G1, ACSL1, PPA1, PSMD2, SRI, RPL23, ARCN1, RAB22A, CUTA, HERC2, ATP5F1B, EIF5A, NPC1, MDH2, PSMD1, KCTD12, RPS2, DDX3X, ATP5F1A, PSME2, KLC1, ARG1, NARS1, RPL18, PSEN1, PPP1R7, SPEG, TMEM59, RBP4, NCOA4, TARS1, GALK1, GLUD1, DDT, EIF3B, PSMC3, CHMP3, PRDX5, FARP1, RAB6A, NAMPT, STUB1, PYGB, LRRC1, SCG2, GNAI1, SND1, EMP1, CHMP2B, ZHX2, RPLP1, RPS3A, HNRNPK, DPYSL3, RPS18, IPO5, TCAF1, ICAM1, CD58, G6PD, JADE3, RNH1, CD63, TENM2, PICALM, RPL7A, SLC39A14, AHCYL2, UCHL3, LAMB1, TSR1, APP, GCHFR, DCBLD2, ARL3, CHP1, UBE2M, TM9SF2, PLCD1, TNFRSF11B, RPS6, QSOX1, TNFRSF21, KPNB1, ALDH1A1, UPP1, RTN4, ZBTB43, TRPA1, GREM1, OSTF1, HTRA1, ATG14, GCAT, ISOC1, ACAA1, AARS1, AP2A2, CRYZ, RPL10A, DYNC1I2, RPL28, NCAM1, ATP6V1A, EPB41, HPRT1, C12orf57, ANXA7, HGFAC, FZD6, LCAT, STAT3, AHSA1, DOCK7, GIPC1, RPS26, CDCP1, PIR, MXRA8, PVR, GNAL, DCTN1, ACTR1B
